Paper: PMC11089003 (part 9 of 10)
Source: Rummagene, which extracts columns of genes from supplementary tables. Genes are given as human symbols even where the study used another organism, and not in the table's order.

Column: 41593_2024_1600_MOESM10_ESM.xlsx-IRM-gene
Genes (944): UBE2J1 SLC11A1 RASSF4 RPS3 C1QB CPVL PDIA3 JAG1 MTHFD2 COX6A1 MPEG1 USP15 RPL5 PPA1 MYL12A IL21R RABGAP1L VAMP5 COLEC12 C1QC PNPT1 PIK3AP1 FAS LYRM4 FOS LGALS3BP SLCO2B1 SPPL2A RPL13 PDCD4 ADAR TNF NDUFB2 RGL1 PGK1 CEBPA MT-ND3 EPHB2 MYC SRGAP1 B2M NFKBIZ DNAJC15 SNX2 ZCCHC2 ADAM28 CXCL1 NHP2 CTTNBP2 PCM1 ACSL1 C2 ZFP36L1 SSBP2 CXCL11 STAT1 SHFL IPCEF1 GMPR ISG20 SQOR PRPF38B DAB2 RHOB LMO2 PML HSP90AB1 RIGI ITPR2 GBP2 MYLIP IFIH1 MTDH MTUS1 SP140L RNASE2 QKI DHRS9 HSPA8 ENTPD1 TIFA FUCA1 CSF1R MMRN1 SYK IL6 PKM CAST IL4I1 LTC4S APOL1 SP140 CD82 AGR2 SSR4 MX2 NRP1 CCT6A APOL2 EBI3 CACNB4 TNFSF15 YBX3 PLEKHO1 PSIP1 COX6B1 HCLS1 CD48 NEDD8 IFI30 PSTPIP2 ADGRE2 NME1 CBR1 HESX1 LILRB1 RPL15 WWP1 DNAJA1 SERPING1 BTG2 IRF1 RPL23A STAB1 GYPC GTF3A IFITM3 TUT4 FERMT3 AHSA1 COTL1 IRF9 RPS8 MNDA GCA UBE2Z FRMD4B TMEM219 SYNGR2 HSPE1 OAS2 ABCC4 IL13RA1 RPLP0 MPHOSPH8 P4HB CCL2 TMEM14C PLAUR A2M CTSZ SLC2A6 PLD4 ARLN SYNGR1 AFF3 KLF6 IL3RA SPI1 CYCS EIF4A1 GPATCH4 FCGRT SNX6 C1orf54 EPB41L3 MCTP1 GPR65 RACK1 ANXA5 HLA-F RBM39 P2RY12 PDIA4 IFIT5 COXFA4L3 FGL2 GABARAPL2 OTUD1 ZBP1 TNFSF10 GPX4 PFN1 PNRC1 SAMHD1 CD47 EIF2S2 KCNQ3 NUCKS1 GRB2 ACTG1 TNIP3 MRPS18C PDK4 P2RY13 TIMP2 CGAS KLF2 ATP1B1 MYD88 WSB1 APOBEC3G RCN1 TYMP HLA-DRA INKA1 SNX10 MT-ATP6 AKIRIN2 HVCN1 FBXO6 CPED1 TBC1D22A TREM2 SAMD9L MTSS1 SDF2L1 NAPA NABP1 HLA-DRB5 PPIB JAK3 FOXO3 SAMD9 PRR13 OGFR TBXAS1 RNASE6 SLC39A10 APLP2 MIS18BP1 MAN1A1 ATP13A1 WLS PARK7 FTH1 ZFYVE16 PRELID1 BLZF1 GUK1 NAMPT BAZ1A SLC4A7 H2AZ1 NFE2L3 TMEM123 GTF3C6 TPT1 GNG5 ATP6V1F CYSLTR1 DAPP1 TTC3 LPIN2 FPR1 GNG7 OAS3 MDH2 ABCG2 SRRM2 BOD1L1 SPP1 MFSD12 MT-CO3 MAF APBB1IP CMPK2 XRN2 BCL2A1 ARHGDIA GPSM3 S100A8 LDLRAD4 ACAP2 RPL23 UBE2A PLSCR1 CCDC88A PARP12 SUSD3 RPL13A TLR5 PMP22 CCT8 ZNFX1 BATF RPS19 LY6E PSMA5 RNF144B MEF2C IRF2 SP100 RSAD2 GOLGA4 CALM2 LIMD2 RUNX1 GPR84 TOR1B IL1A ATF5 IRF2BP2 CCL3 C12orf57 COX7A2 DYNLT1 CCL4 CHMP5 APPL2 LYVE1 IL1RN CLIC4 RAB8B TENT5A KLHL24 SMCO4 BCL6 USP53 ZFP36L2 CIMAP1B ELMO1 IFIT2 RAMP1 SPATA6 SLC7A8 PCGF5 SIGLEC14 NBN OST4 STX7 PEA15 CCND1 MIA3 NOP10 CTSL TM6SF1 AZI2 ACTB SPRY1 GALNT1 CTSC C6orf62 CASP4 UCP2 SRI IDO1 PIM1 ATP6V0B NINJ1 SLFN5 MRC1 TMEM176A RPS14 CNP TLR4 APOL3 SSR1 SUB1 SIGLEC1 SERPINB1 SNRPB NCF1 CCL20 BATF3 GPCPD1 PSMC4 BAG1 SLC9A9 SNX29 S100A9 TECR RPS15A RELB YPEL3 CTSS LGALS9 MYOF CHI3L2 DECR1 HRH1 SHISA5 EFHD2 MYO1F TMT1A SERINC1 GLRX LAG3 TP53INP1 NFIA PSMB3 RPS20 NCKAP5 DSE RPL26 IFI44 NECTIN2 SERPINA1 LAMP1 GTF2I EGFL7 NKTR NUCLEOLIN ATP5F1E MYL6 BID CD69 PARP9 ERP44 EID1 ITGAM EMB TPCN1 TRIM25 CLIC1 CST3 ADRB2 FOXN3 SCO2 RBX1 OAS1 ANKRD44 RPL22L1 ST6GAL1 CCT5 ARRB2 HPSE SAP18 CCDC85B RPS13 RPL18 CD302 PA2G4 SMAP2 MRPL52 LUC7L3 RTN4 PICALM FLOT1 SELENOW C3AR1 WDR74 PTMA STXBP2 RPS4Y1 PPP3CA ASAH1 TFEC IFNGR1 HHEX FRMD4A RPL24 SAT2 PSMA3 STOM GTF2B IL6R GATM ARGLU1 DHX58 SGMS1 RPL30 RPL10 PABPC1 SORL1 HLA-DPB1 HMGB2 LBR HIF1A CD14 NOP53 LPAR5 USP18 CX3CR1 NTNG2 PARP10 CYLD POMP DNAJC10 SLC40A1 TREX1 NFKB1 EPS15 PPP2R2A RPL6 NAGK HLA-DPA1 NACA EDN1 EVI2A PTGER4 SNRPD1 VRK2 HDAC9 ITM2B PSMB2 ALDOA TBC1D9 GPR183 RNF213 MGST2 WARS1 CDC26 SLC31A2 SEC11A IFIT1 PSME2 MT-CYB GPR34 MAP4K4 TRIM14 IL1B DDX21 TPM1 TMEM176B RPS28 S100A11 PARP14 TPM4 SCN9A CXCL8 UBL5 IGFBP4 RNF13 KYNU SSB HSBP1 RTP4 C1GALT1 PTAFR TPI1 AP1B1 CD46 NCOA7 RPL10A MRPL17 ALCAM TIMP1 S100A13 EEF1A1 JUN HELZ2 RNF130 CD99 SFMBT2 DRAP1 PPM1K FAU MT-ND4 PMEPA1 MCF2L2 UBA7 SDCBP RPL27A SCPEP1 BMP2K GCNT2 SFT2D2 APPL1 CTSH CD40 TXN INPP5D EIF2S1 HLA-A ALAS1 ATP5MF H2AC18 B3GNT5 BLVRB UBE2L3 MT-CO1 CXCR4 NT5C3A TUBA1B HLA-DRB1 CD84 VIM CRIM1 ITM2C HSPA5 SLC16A3 SF1 ANKRD22 POLR2L OASL RGS10 SCIN SELENOP UBL3 LIMK2 PLAAT3 GBP4 PSMA4 CCR1 FSCN1 CASP1 ACTR3 RIN2 MAFB DUSP1 SEC61G PPP1R10 LYN DRAM1 SRM FUT4 HSP90AA1 SPRED1 TBC1D12 GRINA RTCB STAT3 CNDP2 CAMK2D RPS3A ID2 MT-ND5 TRAFD1 NADK CHCHD7 ZFHX3 FHL3 IL6ST HLA-C MAML3 HNRNPH1 SESN3 UQCRB GPR180 SH3BGRL3 CD9 PLXND1 GSTO1 PSMB8 NRIP1 STMN1 RGS16 EIF5B FCGR3A IFITM1 RPS16 EIF5A ACP2 C1orf122 CYTH4 MICOS10 HPGDS XRN1 TMEM106A TRIM21 RAPGEF2 IFI44L NDRG2 NUP62 DOCK4 CALHM6 CSGALNACT1 G0S2 IFT74 ISG15 PHF11 PLEK RAB8A RNASE1 MARCKS SUCNR1 IFI6 LGALS1 LDHA IER3 ST3GAL5 RPS27 PGAM1 EIF3J MVP TNFAIP3 SH3GLB1 DTX3L RAN FOSB RSRP1 HLA-DQB1 LYST ACY3 SNX18 ISOC2 LNPEP EPSTI1 CYFIP1 HERC6 NUB1 STAG2 KCNJ2 STAC3 CSF2RA XAF1 TMEM59 CALM1 SPATS2L SF3B1 MKI67 MIF TNFAIP2 MKNK1 DIP2A CCL8 ABRACL ERP29 SLC25A19 CUL1 BAZ2B CALR ADAM10 HLA-DMB SELPLG CCDC50 SEC61B TAPBP DBNL IFI16 IFI35 CD163 CCT3 GBP3 CCL1 TLR2 FCHSD2 F13A1 GCH1 IFIT3 GRAMD1A NAP1L1 BST2 SNRPG DBI PPT1 PSMB10 ELF1 GNPTAB HCST PHACTR1 PLXDC1 RND3 NFKBIA JPT1 CLEC4E ALOX5AP RPS23 CD74 FOLR2 EIF3F LIPA GLIPR1 TRIM5 SERPINB9 MSR1 RPL19 LILRB2 ZNF652 HLA-DQA1 NMI RAB13 CCL5 LAP3 CXCL10 HOMER3 PLEKHA1 PSMA7 VSIR SPATA13 LILRB5 AXL GSDMD SLAMF7 TAL1 TXNIP C1QBP NDUFS5 P2RY6 RPL34 MT-ND2 ICAM1 ATP5MK BASP1 HAMP PHPT1 DDX60L COX17 PDE4B KDELR2 ADPRS IFI27 TNFSF13B TRIM22 RPL3 SCARB2 BRCA2 PDCD5 PLD3 TIAM1 LACTB UBA52 GPX1 CFL1 MCL1 EIF2AK2 LAMTOR2 TNFAIP8 MAML1 PPM1G RRBP1 IFNGR2 PRDX1 LRRFIP1 TAP1 KCTD12 CD44 MT2A FABP5 NIBAN1 HERC5 MYDGF LUZP1 TNRC6B IL15RA ACAA1 MEF2A PIM3 GAPDH STAT2 POU2F2 CHI3L1 TLR3 UBE2L6 TFRC ATOX1 IRF7 NPM1 RAB32 FMNL2 CARD16 NAIP LYSMD2 PLXDC2 SLIRP HSP90B1 TUBA1C RGS1 RPL28 DNAJB11 MCOLN1 CH25H JAK2 TRIM69 HTRA1 THEMIS2 RPS4X HLA-B STING1 TMSB10 ZSWIM6 RBCK1 DENND11 VMP1 DDX17 METTL9 UNC93B1 RPL21 PDIA6 RPS11 PNISR PLAAT4 RAB5IF HSPD1 CELF2 SELL COX7B APOL6 C1orf162 TNFAIP6 CEBPD SRGN BPTF GNL3 CDC73 RBM43 HERPUD1 RGS18 MERTK SOD2 FGL1 MANF PSMB9 EHD4 PRMT1 HLA-E LPAR6 RPL35A DDX60 OTULINL ZFP36 PCDH12 KPNB1 MT-ND1 FFAR2 HMGB1 MLKL C1QA WASF2 RPS24 PSME1 ENO1 ARID5B S100B C12orf75 NFKB2 PTPN2 TRIM56 MX1 PPP1R14B VSIG4 NME3 ANKH HP1BP3 GPNMB ZC3HAV1 SP110 IKBKE TPM3 ATM MS4A4A CD58 IFITM2 GBP1 HSPH1 FYB1 ARL6IP5 IBSP RPS27A FEZ2 SPTLC2 CSF3R FCGR1A

Column: 41593_2024_1600_MOESM10_ESM.xlsx-Prolif-gene
Genes (2193): C1orf56 SON VDAC1 N4BP2L2 POLR2G GTF3A FIGNL1 GPR34 RPS8 CHD2 RPL5 NXT1 THYN1 GLT8D1 ATOX1 IER3 NDUFB9 TAF15 RACGAP1 PKIB GTSE1 CUEDC2 POC1A SNRPD2 CCDC88A ZDHHC12 TMEM209 CNTRL ACYP1 CLN6 RPS27A LBR GPATCH11 TASL POLE3 TGFBR2 AHCY ZEB2 METTL17 XRCC6 IDH2 SYNCRIP PMM1 GNG7 SLC39A7 POP7 KIF20A GSTO1 PPHLN1 TIAM1 TGFBR1 PSMA3 GPR180 LITAF RPA2 H1-2 MCM5 KIF2A UBE2N MAML1 ISYNA1 UBE2L3 SERBP1 EIF5A JAGN1 GLO1 SNRNP48 PLTP CEBPD VDAC3 RAD51B CD180 UBAP2 UBE2T CCDC18 TYMS CISD2 PMEPA1 UGGT1 TUBG1 KIFC1 IMMT PRKCSH MTFR2 RSRC1 DDX5 SLC25A37 OSER1 NDUFA1 LAMTOR2 FTH1 RNF13 DNAJC8 IGFBP4 KRR1 FDPS LMAN2 MZT2B ALDOA P2RY12 TMEM107 TUBA1A TEDC1 CPAP ANAPC11 HLA-C SF3B3 NUSAP1 CEP295 TOP3A CCDC14 STMP1 TDP1 IL10RA PRTFDC1 TACC3 RIF1 EIF4EBP1 NUBP2 TMEM9 NOM1 ADRB2 SFR1 NDUFA2 GNL1 CNDP2 MAP4 AIG1 DUSP1 PDGFB CDKN2A SCAPER POMP RPL37 XRCC5 UNG DCAF7 ZMAT2 RBBP8 PYGL SSNA1 TIMM50 SRSF9 EXOSC9 PDCD5 FBXO43 RPL12 XBP1 STT3B ATP6V0B WEE1 TP53INP1 NENF PRPF38B EIF3I RASSF4 ZMYND15 ASF1B PGRMC1 XPO1 VPS13C PRPF40A RBL1 DONSON ATP5MC1 HAUS2 VAMP8 DBF4 RPL29 ACTL6A ZFAND5 LIN52 AK2 PDS5B BUB1B TEDC2 RFC4 REV1 PTPRC FCGR3A NSD2 VPS29 FCER1G ENOSF1 PCBP2 ACADM CKS1B DEGS1 IMMP1L HADHA CFLAR PAFAH1B3 BLM EXOSC8 PPIG RECQL HNRNPF EEA1 MNDA EEF1E1 GMNN NUMA1 CDCA7L CTDSPL2 PPIH STOML2 CRTAP ATG3 CPSF6 NR2C2AP P4HB FGD2 COLEC12 SCLT1 NUP54 ENSA PDE4B RPS14 SRSF11 TNFAIP2 BHLHE41 NPC2 COX16 GOT1 PRC1 SAC3D1 KMT2E PRR11 DYNLT1 ASXL1 YWHAQ SSR3 VRK1 MFAP1 BLOC1S1 AURKB DNMT1 GSTCD SREK1 NDUFB2 SUB1 PHB1 NEMP2 UQCR10 RNF5 EXOG IFT25 TNFSF13B CCNE2 SHCBP1 PKD2 SF3A2 RAD54B MEF2C EMC8 EMC6 RPP30 DDX11 CCS KLF2 PBX3 CALR HMGB2 DLG1 OTULIN WDR90 LMBRD1 MCMBP ANKRD39 VASP MACROH2A1 SLC25A11 DGCR6L TAGLN2 ROMO1 BRD7 TNFRSF1A RNASET2 ELF1 BZW1 FAM161A CD84 CAPG RPL24 H3-3A KIF18B KDELR2 H2AC4 IRF8 RGS19 KIF5B NUP107 PRIM2 EXOC6 NUCB1 ZNF66 POLR2I DHPS PSMA4 POLA1 VBP1 DERL3 CDC123 PAG1 TTF1 CDKN2C MERTK EIF2S1 IPO9 ISG15 LRMDA SSBP1 CREBRF SLC29A1 MAFB ARL6IP6 IGSF6 SF3A3 QSER1 ANKRD36 SCCPDH TMEM60 PIDD1 LRP1 TMEM97 CDCA5 SRA1 FOXM1 RMI2 DBF4B PTMS ERCC6L SC5D GAMT NEDD8 CMC2 RPA3 MSH3 MYCBP PDCD4 RPS13 MRPL57 STX7 RPS15A NUP43 EIF2AK2 NT5DC2 GTF3C5 GLRX3 PTPN6 PITHD1 TMEM86A TMEM141 SOCS6 STING1 TOPORS SERINC1 ANP32A KIF22 MT-ND5 SPDL1 THRAP3 NCAPH2 POLD1 IFT122 SVIP CLEC7A MCUB LZIC GMPS TMEM160 FADS1 C1QC CXCL16 TMEM18 CDCA4 SFPQ NRM AP2S1 CKS2 CRYBB1 TXNIP ATL3 MYH9 FUCA2 WDR76 GXYLT1 ANAPC5 LSM3 MND1 DHX9 MTF2 SMC4 COPRS DSCC1 RPL23 MRE11 TYMP RAD51C CDC25C TCP1 CASP3 COG4 GLRX5 AIDA NEDD1 EIF2AK1 COX20 MRPL11 TMEM80 H2AZ1 COMT WSB1 YEATS4 TMEM220 GINS1 ABRACL G2E3 RPL35A RPL31 PIMREG XRN2 EBP PGAM1 DRAM2 RCN1 GAPDH HNRNPH1 JUND PSMD2 LPAR5 TPGS2 PILRA ZNF367 CDKN1C LDHA SLC1A3 CENPT MRPL37 LYL1 CNTLN GNG5 RPS10 HSPA8 MELK MAT2A CD68 PXMP2 KHSRP NR4A2 PRKDC SIGLEC10 NDUFB4 SRSF10 WBP11 MTRFR CAMTA1 LPAR6 CEP55 APLP2 CIAO2A TOMM40 PPIB ATP5F1C CDCA2 GGA1 CDCA7 DUT TMEM150A ITGAX POLR2J IFI27L2 C18orf54 ANP32B RNF34 POU2F2 MBD4 F13A1 ARL6IP1 MMD SGO2 HMGN2 RACK1 MED13L COX7B EMC9 PPP4C CSF1R NUP50 WWOX NDUFS8 SPTSSA KMT5A UQCRQ CSF2RA PSMG3 UBL5 MAPRE1 YPEL5 ITGB3BP PDE7A WRN DDX55 COX6B1 RPL11 ADD3 KDM7A EGFL7 FIRRM BTG3 COX4I1 RNF149 MRPL47 UQCRC1 IKBIP IFITM2 STIL GINS4 LSM6 RAD18 PRIMPOL CYC1 PDIA3 DIS3L BIN2 SLC39A3 PAF1 MGAT1 BAZ1A ALDH7A1 CNIH1 AFG2A KPNB1 CREBZF CIB1 PKM TMC6 LIG1 PRIM1 SLC25A5 TMEM106C MCM2 NFE2L2 NEU1 FANCD2 EMB KIF11 SUMO3 CDC42SE1 ZNF726 ATPAF1 TBXAS1 MAF SATB1 MIF HSPA13 H4C4 CAND1 PRPF4 PMS1 UBE2D2 NEMP1 TXNL4A UQCC3 SYNGR2 CCDC15 HAX1 S100PBP APMAP RRM2 PA2G4 ELOB UBAC1 SNX5 DHFR REEP4 CLNS1A TLR7 IER5L NME1 SRSF2 POLD2 ANLN MYBL1 AUNIP SPHK1 PSMD3 TSR2 TRNAU1AP AGGF1 SRSF4 BCAP29 POLR2F NASP MANEA MRPS33 SSR4 ABCG2 SMARCC2 ADSS2 SF1 RPLP1 GART HBP1 CAPZA1 RPN2 GRHPR HDGF CEBPB TMEM109 UXT CEBPA TCF19 MRPS6 SNRPB UBE2I RAD9A NDUFAF3 BOD1L1 NDUFA10 CTNNAL1 TBCA IFI30 VTI1B CDK2 CDC6 BRI3BP UQCRH COPS9 ACTB LRRFIP1 PPP1CC RPS27L PTAFR PFKL CCDC124 SDK1 ZWINT IMP4 MTHFD1 ATP5MG TUBA1B TAF11 C5orf34 GGA2 TNFRSF13C PMVK ACAT2 RPS20 PARP9 HNRNPC FCGRT SDF2L1 MYO1F PHTF2 MGME1 SUCLG1 SET BTBD6 SF3B1 COPS3 GINS2 DNA2 MEA1 DHX15 TGFBI LSM2 TPI1 NRP1 PFDN5 HPSE SCAMP2 PDPN POP5 PDIA4 UCHL3 RAC2 COTL1 ATP6V0E1 SRPRB SRPK1 MTHFD2 RAN PABIR2 KIAA1586 WDR74 LSM4 LAPTM5 SS18L2 BCL7C GLRX PHF19 HOMER3 CEP89 LGMN SRP9 ACAA2 CD59 REEP3 UPF3B ELMOD2 FANCA PRADC1 RNASEH2B SELENOK THOC2 MCOLN1 ATP5MF RPL27 HSPH1 PIGK ATP1A1 CTCF SORT1 GPAA1 SKIL UQCC2 TP53I13 CENPK SCPEP1 APOBEC3B PGP COQ2 HAUS3 NONO UTRN SLF1 GET3 CCDC34 ARHGEF39 TMPO RPLP0 SMC2 PLCXD1 VDAC2 FAR1 IL6ST SUN2 MXD4 DDX39A CREM PTBP1 CCNB2 RUMY1 USP1 CHAMP1 E2F8 FAF2 LRRC25 SELENOW KIF2C CERS6 DOCK8 VMP1 MBD2 RPS18 PSIP1 COX5B NUP210 ZNF467 HNRNPM ODF2 MRTO4 SLC25A1 RUVBL2 KRT10 SLF2 ITPRIPL2 SLC1A4 TUFM MT-CO1 SAP30 ABHD12 LAPTM4B COPE NHP2 QDPR RECQL4 DDX46 PAXX SDCBP TMEM176A IDS CD14 MCUR1 EI24 GDI2 ZCRB1 CH25H PRDX6 LDHB DMC1 RPS2 CIRBP SPC25 PSMC2 MRPL33 HNRNPAB ACADVL DLGAP5 IFI27L1 ELOC RUVBL1 DUSP22 RPS23 CHCHD2 TMEM176B MX1 H3-3B TMED9 NCAPH ANKRD36C MTCH2 MT-CO2 SGO1 DCTN3 NUP37 TFAM TM6SF1 TPM3 UBALD2 RGS10 H2AX SUGP2 GRINA S100A4 PSMB9 PSMD14 H3C4 RBM17 CENPN BRD8 NDC80 SUMO1 TOR3A FMNL1 CD320 SMYD3 HNRNPA2B1 GTF3C6 HNRNPA0 NFATC2IP GSDMD KIF18A C1GALT1 HDAC1 OLA1 ESPL1 GPX7 RASSF1 KIF23 H2AC12 GOLT1B INCENP LST1 ITGB1 RPL30 DDB2 HELLS PARPBP PNN NUP160 SMC5 NBL1 CEP97 ZFP36L1 H2AC15 SAPCD2 FRG1 SIVA1 ERI3 RHEB DEPDC1B EPSTI1 RNPS1 PTGR1 CD9 SOD1 STX4 CARHSP1 SPC24 FAM76B H3C8 RESF1 USP37 PLEKHO1 MCM7 RPL9 TPR NSMCE4A ZNF718 BAZ1B CALM2 MAGT1 MCM10 RPN1 CD83 KIF14 RRP7A SUV39H2 RNASE1 CEP44 EEF2 SAT1 TK1 GALNT1 ZNF273 BRCA1 C1orf54 DGCR8 MRPL41 NUDT8 GEMIN6 CTSB RPL34 G3BP1 BRI3 MNS1 P2RY13 ARL6IP4 NOP53 SNAP23 ITGAE ARPP19 RPSA TMA16 FIBP MRPL52 HTRA1 SQSTM1 SRSF3 NCAPG2 NCOA3 IL3RA ADNP ERP29 CCP110 AKIP1 ABHD2 SERF2 RBX1 GEN1 IL16 NDUFC2 C4orf46 CHI3L2 E2F1 C2orf69 TEX30 CUTA ATP5PD ECI1 CD53 TMX2 CYBRD1 CHTF18 TIMM8B DCK SNRPA STMN1 PSME1 CAMK1 DRAP1 SPCS2 CD163 CFDP1 RBBP7 PET100 RRM1 CCHCR1 TRIM28 RRP36 CCDC167 THOC7 TMA7 SLC11A1 TBC1D31 GUK1 NEIL3 RPL36 RER1 PFDN1 HAT1 ECT2 NCAPD3 ZFP36L2 CDC27 TMUB1 SAR1A BUB1 HTATSF1 STAT3 HIRIP3 TLR2 GLIPR1 CHCHD3 AAMDC RNF44 CCDC47 ACAT1 SNX3 PFN1 MORF4L1 TAF1B FABP5 CEP57 NDUFB5 MTAP RPL41 TMED2 CX3CR1 UMPS CALCOCO1 COA4 NDUFA12 IL10RB RPS27 EIF4G1 ARPC5L DHRS9 PHPT1 PRRG4 KDM5B LAGE3 VKORC1 YPEL3 HADH MAD2L1 CORO1C FUBP1 IQGAP3 TLR5 PNRC1 REL RPL3 RPS24 NPM1 RHOB TCEAL3 NDUFB7 MRPL13 METTL4 RNASEH2C ATP6AP1 PDAP1 NDUFA11 ANKRD9 TXNDC17 EXO1 TOR1A MICOS10 BEX4 MAGEF1 STAC3 IFI35 NAXE HNRNPR SNRPA1 EIF4A3 ZMYM1 PLBD1 GAS2L3 NME4 PRDX5 TMEM237 SMARCB1 ETFB CCNA2 KLF3 UGGT2 CCAR1 PSMD7 DEK ICMT MRPL27 MYBL2 ATP5MK SPRY1 ARHGAP11A GTF2F1 NDUFB10 ZNF43 CTSZ RPL39L COA1 FANCL EXOSC6 IGF1 NAA38 EEF1A1 ABCA1 ARHGDIB ZNF100 CNOT1 PBRM1 ZDHHC13 CDK5RAP2 TMEM230 EFTUD2 BIN1 RB1 H2AC17 MBP CEP128 ZNF93 DAB2 LGALS1 BAD HSPA9 HAUS8 BAZ2B SRRM1 SLC25A3 ACP1 H2BC15 NCOA4 GYPC SMC6 STAG1 MIS18A FANCI NEK2 COX5A HINT2 DDT GIMAP4 HAUS5 HPF1 BDH1 CCNE1 KTN1 STK4 MTBP HMOX1 FCGR2A TYROBP PSME2 SAXO6 SNCA NUP85 SLFN13 MAN1A1 TREM2 NUMB TSFM RNF168 CAPRIN1 TPT1 MDM4 BRIP1 PLGRKT FOSB FUS HAMP ERLIN1 OLFML3 DIAPH3 MANF NAP1L1 UBE2C MATR3 MRPL23 GGH CD74 OBI1 KNTC1 EVL DDIAS TUBGCP3 NUDC ILF3 GLOD4 LIMD2 CDT1 EIF1AX NRP2 GLA FOS NDUFA9 RMDN1 CENPE CDKN3 ATP1B3 VAMP2 H4C3 GPSM2 PSMD1 NUP58 UNC50 SNRPE SASS6 SUZ12 PIGT CD63 CDC7 TNFAIP3 CTSC ALG8 ATP5PO IMPDH2 MIS18BP1 UBB CDC45 SLC2A4RG WASF2 KLHL24 MIS12 UBE2A MPHOSPH9 ARPC2 DDOST CEP152 USP14 SEL1L HSP90AA1 POLR3K GINS3 FYB1 SKA3 NCF1 PSMB4 GPN3 PSMB7 PSMC4 POGLUT3 CCT5 SCOC PCBD1 IFNGR1 CMSS1 TM2D2 ELAVL1 CNIH4 WDHD1 RMDN3 HMCES PLEKHJ1 LMO7 TRIM24 RCN2 SRSF5 SLC37A4 AURKA FARP1 H1-0 LEPROT CORO1A CENPU RAB5IF CLTA DCTPP1 CD81 NDUFA6 GTF2A2 SLC20A1 PPM1G RAB1A MPHOSPH6 SFMBT1 FPR1 EEF1B2 EPB41L2 SCMH1 KIF15 SNRPF CD99 BUB3 CBX1 GINM1 MT-ATP8 CD28 ERI2 TMX4 RDH11 PRDX2 PCBD2 MRPL17 NUF2 ATRAID FOXRED1 ARMC1 POLQ NAGA ABHD3 MRPS11 POLA2 BAX RAD1 NIT2 SLC18B1 CHD4 NDUFA3 SLC40A1 CYCS RALY NDUFB3 MPC2 CCSAP IL18 ASAH1 TROAP MESD YIF1B NDUFS5 RTF1 MT-ND6 C1QBP UBE2V2 MASTL CENPM DYNC2I2 PRDX4 MZT1 XRCC4 RSRP1 NUDCD2 SMC1A CCL3L3 HLTF SNF8 ATP6V1G1 TOE1 CDK4 RPL13A RENBP PBK RNASE2 MYL6B RNPEP DDX3X CYTH4 ERG28 CEP41 RPS3A EIF1 NUDT21 EVI2A PSMA1 PSPC1 THOC1 INAFM1 ENOPH1 RUSC1 RPL10 MPEG1 CBFB GSS ALYREF HSPD1 SPAG9 MCM6 CEP135 CZIB TRIM59 LENG8 TMED5 STT3A PCNA FEN1 CHRAC1 NDUFB6 PLIN3 APPL1 SAT2 OIP5 SRSF1 ZNF430 FTL RPA1 MRPL34 ADAM28 CHAF1A ARHGAP12 MRPS16 PSMB2 FANCM CEP78 RIBC2 PCNT LMF2 MSH6 APOO CHN2 COX6A1 UPF3A FAABTP BRCA2 LMO2 EME1 SSR2 SUPT16H FAU GTPBP4 LSM7 UBC MS4A7 C3AR1 HMMR SLC35B1 CENPW ORC3 UQCRFS1 SNRPC MRPS15 CD47 CKLF ANP32E MCM8 CLPP RTTN MRPL12 FBXO4 NAA50 PHF6 DDAH2 MRPL39 TRIAP1 TRIOBP PRXL2A RFWD3 CNOT10 LMNB1 CCDC150 PIK3IP1 TMX3 AGPAT5 TRA2B RAB3IL1 ICAM1 H2BC18 SDCCAG8 CYB5A CLIC1 FBXO5 HNRNPA1 RNF130 RPS5 RNF166 POLD3 SELENOP HCK RAD51AP1 GIMAP1 SAAL1 SMIM13 MT-CO3 LILRB5 DEPDC1 SAP18 LIN54 MGST3 NUDT15 SNRPG H2BC11 CCL2 MLEC SFI1 MORF4L2 RAD23A PCMTD1 RP2 H4C5 IMPA2 PLP2 UBXN4 EIF3A CIP2A DDX42 UBXN2A NAP1L4 TONSL CEP164 HACD3 DYNLL1 C1orf35 ZNF519 PSMC5 HMG20B LY86 SF3B4 TCEA1 MRPS12 HMGN3 TRIP13 HSBP1 POLR2J3 VMA21 GFUS S100B RMI1 PRKCA HJURP H1-3 RPS11 MEF2A RPL18 LRRCC1 ESCO2 HAAO CYB5B VIM MCM4 NCAPD2 ALG5 LPL LRR1 SQLE LMBR1L ANXA5 SPATA33 PSMC3 ACOT7 WDR62 NME3 ZMYND19 CEP57L1 PPP1CA ORAI3 NMT1 SLC71A2 SNRNP25 ALDH16A1 TECR HSPA14 DCXR CALM1 MRPS18B ATP6V0A1 ARHGAP11B LRRC59 U2AF1 HNRNPD DPAGT1 MYL6 ATP5MC3 MRC1 PPIA TSPAN3 TSPAN14 CCT2 KIF20B MXD3 COMMD4 YPEL2 FN3KRP AFG3L2 LYRM2 PCMT1 BSG DNAJC15 PLXDC2 SLC35D2 RSBN1 CHEK2 CCDC137 HNRNPL CENPI CREG1 SPN SMCHD1 PSMA7 CEP350 ASPM TPX2 CCDC25 PLK1 CASP2 RNASEH2A HCFC1R1 CENPO FUCA1 PPAT HLA-E LCORL GRAMD1A TIMP1 PSMC1 ATG16L2 IPCEF1 ARF6 MAPK9 LSM5 CKAP2 ZNF85 NDUFA13 C9orf40 JAM2 ACSM5 SLC43A2 POLE4 GABARAPL1 HNRNPA3 CDCA3 NDUFV1 RPL26 RCC1 ZGRF1 SLC43A3 PAQR4 UBA2 ZDHHC6 CXCR4 TIMMDC1 NDUFV2 KHDRBS1 PARP14 KDELR1 AOAH DNM1L HSD17B10 PLD3 DSC2 MTCH1 ORC1 GM2A MT-ND4L INIP MAP3K20 IPO5 PLD4 CBX3 POLH TLR4 HPRT1 TUBB4B WDFY2 NHLRC3 PTMA DCLRE1C SMAP2 MRPL51 LMNB2 CKAP5 GUSB CLK4 RGL1 CCND1 TRAPPC1 ARPC5 WASHC3 EDNRB UBR7 ARID3A TXN TPRKB COX7A2 CENPQ H2BC9 KPNA2 RFC5 CENPH FOXN3 RPS4X MRPL18 KNOP1 H3C2 EIF3G NDUFB1 LIN9 NUTF2 TMEM14B HMGA1 TOP2A YY1 SYT17 NTAN1 DPM2 MZT2A LAMP1 CCNF MAGOH POLR2E H2AZ2 IER2 MDH1 ELOVL1 HMGXB4 HSPE1 SEC11A RBFA UFD1 TIPIN BRIX1 PSMD8 SRD5A3 MCM3 RIN2 RPL18A NDUFAB1 SPAG5 MED4 EMC3 NSD3 NUP155 ZWILCH PRPS2 NSMCE2 INO80E CTSD TMEM119 ORMDL2 CENPF GRN E2F7 PSMA5 ATP5F1E SLC15A3 TRAIP ZFP36 NUCLEOLIN CCNB1 AP1M1 RNF26 PRPSAP1 FHL3 EED FGL2 SLC1A5 CDC20 TRIR SACK1D MAGOHB RBM39 LMAN1 RANGAP1 SMIM12 TNFRSF1B HSDL2 C21orf58 LRPAP1 SMIM19 PIF1 NKTR PAK1 HDAC2 IL1B MSH2 PHACTR4 TIMELESS H2AC20 PTGES3 SNRNP200 CD86 NOP56 CEP15 TUBB NMRAL1 C19orf53 HMGN1 ARL13B CFD CEP43 CTSL TMSB10 NQO2 PSMC3IP THOC3 RPL13 NUP205 FANCG FAM111A NUCB2 PSME3IP1 SLC16A1 CCT6A FH CENPA YWHAH RBM47 SHMT1 DDX50 RFC1 CCDC77 SYPL1 CCDC82 H2AC14 H2AC16 SNRPD1 SUMO2 MRPL22 PSMG2 SRRT SNRPD3 ELF2 SLBP AIMP2 ODC1 PAXBP1 PSMG1 PHIP XRCC2 TMEM258 KIF4A ZCCHC8 PARP1 FAM111B TIMM10 ARRB2 HP1BP3 C5AR1 TOPBP1 ATP1B1 TXNDC12 RTN3 MKI67 AXL SLC9A9 PPP1R12A MMP2 HERPUD1 CDK2AP2 BTG1 FKBP3 PGK1 SNRNP40 VKORC1L1 H1-10 PCGF6 ANAPC15 CLCC1 B3GAT3 SLCO2B1 ATM CHAF1B SCML1 CDCA8 ITGB1BP1 SUCNR1 MCL1 RAD21 OXCT1 PSTPIP2 DKC1 KCTD12 DBI CCT7 LNPK ACTG1 ZNF107 ELP6 GANAB SLIRP CCL8 SERTAD3 CCT8 SLFN11 COXFA4 SLC25A39 TCERG1 ANKRD12 EFNB2 PTTG1 FEZ2 MRPS26 SERPINB9 HSPB1 DNTTIP2 HMGB3 AKR7A2 ARL2 RBM25 DTL SKA1 NDUFS6 H4C8 CBX5 MRPL55 ENG ATP5PF BUD31 DIAPH1 PSMB5 JPT1 PPDPF CEBPZ NDUFB11 TCIRG1 NFIC HAUS1 NDUFAF8 HACL2 LIPA COX6C TBC1D15 PPP5C TALDO1 PPP2R3B FOLR2 ING2 PPP1R7 PMF1 CD36 ENO1 PSMB8 ANKLE2 NUDT5 HINT1 MT2A ACY3 TFDP1 ATP5PB ATP5IF1 POLR2L PSMB3 CALU RHOA ARL6IP5 NACA NFKBIA CACYBP TCF4 EIF2S2 MMS22L HNRNPDL MPDU1 SLC44A1 URI1 USP48 HS3ST1 TXN2 COX8A LEO1 IL4I1 H2AC18 ZFTRAF1 CDC25B ENY2 CCT3 GABARAPL2 NINJ1 RBMX BTG2 MRPL28 PARK7 CTSS RFC3 MRPS21 PPA1 TM7SF3 CIT CFL1 SPATS2L PCLAF HSP90B1 FXYD5 H2AC11 DAZAP1 SEPHS1 FAF1 BACE1 CENPP TMEM14C SFXN1 LYVE1 ZNF714 ASH2L ITGA6 TADA2A HYI DCTN2 NABP2 NCKAP5L PDIA6 YWHAE RCCD1 EZH2 RND3 CALM3 HSP90AB1 ATAD2 SRBD1 MAD2L2 JAK1 ALMS1 SHMT2 CSE1L TMEM167A EVA1B AP3M2 LYZ KANK2 C12orf75 COA3 IK PSMB6 BCL2L12 FADS2 IFI27 AHI1 RPS28 PLK4 EBNA1BP2 SF3B2 RPL35 ADI1 RPL39 CHEK1 TMED3 RBM42 SLC2A5 NCAPG KXD1 CDK1 ARPC1A UCHL5 ORC6 PIN1 NELFE ERH TTF2 MAP1LC3B POLE2 DAD1 YBX1 KIAA0586 IFI6 SPCS3 RBM8A ASPH EBI3 LTC4S HCST ILF2 RCC2 RANBP1 ELOVL5 TPP1 HNRNPUL1 MAZ MILR1 SLC25A40 SMC3 ADAM15 KIFBP HAUS6 CSF3R SCN9A ANKRD26 APOLD1 SRSF7 TSLIG1 NPAT RPL27A PDZD11 ARHGAP33 SRP14 IARS1 EFCAB11 DDIT4 MRPL15 DNAJC9 CLSPN DNAJB11 NAIP IPO7 DNAJC21 INKA1 NSL1 PPP1R14B TTK KNSTRN PIGX SAE1 HERC5 CBR3 GBA1 NUP62 RDX CKAP2L DAAM1 CHCHD1 GPX1 GNL2 MGMT MYO19 PNISR SSRP1 DDX17 BANF1 HMGB1 NABP1 NFYB ATIC RABL6 HNRNPU KMT5B CDKN2D E2F2 RAD54L SRM ATP5MJ NAMPT H3C7 MLH1 PKMYT1 PPIF MPST CTPS1 PAICS HNRNPH3 TUBGCP5 DERA ARPC4 TGFB1 MT-ND4 SUMF2 ATP5MC2 CEP70 NIPSNAP3A GSTP1 UPF2 NUCKS1 SKA2 GET1 SANBR DNAJC1 ARL3 BARD1 RAB8A ARHGAP24 CCT4 H1-5 JUNB EXOSC2 KNL1 JADE1 BOLA3 PRDX3 ARF5 CRELD2 CPSF3 NT5C3A FRMD4A SOCS3 AURKAIP1 NDC1 NUP88 ACTN4 RPL32 CENPL POLR2K KATNBL1 NOLC1 RPL38 PARP2 EZR POLR2H BIRC5 ATAD5 RPL26L1 APPL2 NOP58 MOB1B ITM2B ECHS1 PSRC1 TUBA1C ERGIC2 FANCB CGAS CHCHD10 GGCT RAD51 ZNF724 ATP5ME DTYMK CHID1 TRMT6 CEP192 RPL19 NCF2 EIF5B RHNO1 WBP4 SYNE2 RPS25 SEC22C TPM4 UBE2S NUDT1 TSPAN31 SGK1 VSIG4 UBE2M ATP5F1D C1QA RBBP4 TSPYL1 H1-4 RFC2 DSN1 CENPC MIDN

Column: 41593_2024_1600_MOESM10_ESM.xlsx-Secretory-gene
Genes (1023): SHE S100A9 SYTL3 ARHGAP6 HEBP2 SYPL1 EXOC6 NIN PPP1CA CTSL TAF1D RABEP1 CCL3 MAST4 ENC1 RPL21 RNF130 TLR2 SUB1 RPS26 RHOB H2AC20 EGR1 RPL26 ADAM9 OSBPL8 JOSD1 S100A4 CCL8 COLEC12 EEF1B2 NCOA4 ELMO1 OST4 ZNF791 PDE4DIP ZNF703 LIPA IER2 ELF1 RAB11FIP1 RNASEK LPAR5 HLA-DQB1 RPS6KA3 P2RY12 COX6B1 JUND HLA-DRB1 ZNRF2 CYTH3 OAZ2 TCF4 NT5C RAB11FIP4 RASAL3 TIFA OLFML3 RTF2 SLCO2B1 ARL14EP CD28 MNDA TMEM219 PTPN13 APEX1 TMSB10 PLD3 UBL3 F13A1 JAML WLS MT-ATP8 SUPT4H1 IER5 CSKMT CUTA HLA-DQA2 APP PTMA ARL5A APOBR ARHGEF6 ANXA4 PRKCB RPL35A MAMDC2 TPST2 SSB VASH1 TBC1D1 ARHGAP9 RSRP1 IL6ST SLC16A3 GIMAP7 RUNX1 KSR1 H1-4 MTFR1L GAL3ST4 ABI3 TADA3 ESYT1 SNX10 YPEL5 MT-ND4L CORO1B IGSF10 ACER3 COL18A1 MGST3 RPS28 TTYH3 EMB TOB1 CD302 DHRS9 APRT RAMP2 PFN1 PLTP POLR1H TMEM119 TFPI ETS1 HERC5 PLEKHA2 RPL35 EVA1B RPL5 PDPN SRP14 MOB3C DST MT-ND1 GARRE1 HTR2B ST3GAL6 ACTR3 ASAP1 C12orf57 LPGAT1 STAT3 AOAH CD163L1 NFIA RPL36A SEC11C KLF2 MAF RPS15 PSMC4 CDKN1C POLD4 CD33 LGALS1 HERPUD1 SORT1 FPR1 RASSF8 IER3 EPB41L3 SELENOM TOMM7 JAG1 ITGB5 AGMAT SLC18B1 DYNLT5 RPL15 CEBPB NR4A1 RNF41 ADAM28 EML1 CCL4L1 CORO1A ARF4 TMEM176A CD84 RPS18 PROCR TIMP1 IGF1 SH3RF3 PTPN12 SYF2 FOS APOE CSK GP9 EDN1 ATP5MC2 OAZ1 PTPRJ MT-CYB MEPCE VMO1 UNC5B BLVRB ZFP36 WWP1 TMEM176B SH3BGRL GNAI1 NCF4 ZNRF3 DRAM1 RPS4X NFKB2 IRS2 RPSA SMIM29 EFHD2 MYLIP RPL18 BATF3 USP6NL RPS16 ATP2A3 OTULINL BCO2 JPT1 SNAP23 MT-ATP6 JUN CITED4 BMP2K CACNA1D CDC42SE1 LAMTOR1 RGS10 EML4 MATR3 SASH3 RPL13 HIVEP3 HSP90AA1 C1QA VSIG4 HNRNPU ITPR2 IQGAP2 BCAP31 RPL14 NOL8 ZNF652 GIMAP6 RPL8 SPATS2L FHL3 PIM1 CBX1 CD34 MT-ND6 CD36 TBC1D9 TUT4 HNRNPA2B1 CD163 RPL19 IL18BP RBMX SAMD9L GLRX CHN2 DAZAP2 CCL2 REEP5 GPRIN3 HLA-DPA1 TNFAIP3 KIRREL3 N4BP2 RHOBTB3 RHOF CARD16 TSNAX RPLP2 TSEN54 TMEM52B INHBA TPT1 HPSE BLNK NAP1L1 MID1IP1 CALCOCO2 B2M F11R DUSP1 EIF6 LPXN ANXA3 TMEM121B ADGRE2 MICAL1 RAMP1 TESC RPS3A RPS7 RPL24 ITGAV NFKBID ADAP2 GLUL FXYD5 RTN2 INPP5B CDKN1A LIMS1 LAP3 ADGRG1 FGFR1 CXCL16 SCPEP1 GPR183 NINJ2 HLA-DQA1 STING1 H2BC12 GSTM2 LNPEP MGLL COQ7 TMED10 PLAAT3 PPARG ORAI1 ATG16L2 ICAM1 EZR CTSC CCND1 BTG2 SFT2D2 PTTG1IP GAPT ADAM10 TRA2B EIF4A2 FAM219B VAMP8 QPCT CALHM6 APBB1IP RGS12 PGM2 DDX24 NAIP RECK RPL7A SRGAP2C BHLHE40 TNIK RGS18 DIAPH1 RD3 RPS23 HAX1 CTTNBP2 RESF1 CTSZ TAOK3 RPS21 ODAD3 LGMN USP53 NPC2 SCN9A DBI LY96 PAQR5 LRP10 CFAP210 CNST HLA-E RND3 DUSP23 PRDM1 NLRP3 POC1B GSTM3 TGOLN2 ZNF100 LTB4R MLEC HMGA1 APOC1 DAAM1 EMID1 C15orf61 PDGFB RNASE1 OLR1 MTHFD1L PYCARD QKI ARID5B ZFP36L2 TNFRSF11B RPS4Y1 PPP1R15A MS4A7 UNC13D ZMYND8 P2RY6 TMIGD3 ADGRG5 RNF125 ANKH IL18 TUBA1B WSB1 COMMD7 PNRC1 LILRB5 MYL12B MRPL14 MAP2K1 TRMT112 RPS25 NECTIN3 OGFRL1 PRCP HVCN1 ATP5PO RPL36AL TAF7 GHRL KCNK6 PLXND1 SLC35F6 ADGRE1 NCF1 CD99 MYDGF CSGALNACT1 DYNC1LI2 MBP TPM1 TRIM22 PLP2 NPM1 MIDN NRP1 ITGAX H3-3B THUMPD1 TNFAIP8 MEF2C SUCNR1 SQSTM1 RPS15A DHRS3 RPL4 GSTM4 PIEZO2 PLEK ICAM4 ICAM3 LPAR6 GRN UQCRH ATP1B1 PDLIM2 KCTD12 RPS20 RPL27 CD93 TNFSF12 CNBP C3 YTHDF2 BHLHE41 ALDH2 TLR4 MIS18BP1 PLXDC1 SEMA4C ELL2 TRIM8 SWAP70 RASGRP3 EBI3 CST3 BIN1 ATF1 AKAP13 GCH1 RPS11 ARHGAP18 RPL17 ZDHHC2 BAIAP2L1 RPS13 SNCA FTH1 FCGR1A PYGL GIMAP1 P2RY13 CLU ZDHHC3 IFNGR2 CCL3L3 SRGAP2 SYT6 SLC1A3 TAGAP SEMA4D BTF3 GATA4 EMP3 SRGN CCDC136 RGL1 ABHD17A RPL11 YME1L1 LCP1 SLC39A3 NPL MAN1A1 MYL6 PLAC8 NRP2 EIF3H LTC4S A2M TCEAL8 ARHGDIB C1RL EPN2 SKIL SOD1 PLEKHA1 RPS24 MBD4 TMBIM1 CEBPD C16orf54 RPS9 HLA-B EFNB1 SERPINA1 RPL29 EHD4 GOLGA4 BIN2 RAPH1 MBNL1 GLIPR1 MT-ND3 REX1BD CD74 RUNX3 RPL23 UBC PLD1 KLHL6 UTP6 RAC2 PLAUR TRIR MBOAT7 RAB32 LYL1 SLC2A5 TMEM51 TNF ZMIZ1 MAGED2 PRDX1 METRN C2 SMOX KCNK13 BNIP2 RPL13A NFIC RBM47 MT-ND5 AIG1 HACD4 SPN RPL39 HLA-DMA PABPC1 STK17A UBA52 ALOX5AP CLEC7A SLC15A2 H4C3 SIRAL2 CMIP SELENOP TIPE2 PDCD4 LYSMD2 CYSLTR1 RPL36 RPL38 ATP6V0E1 LMO7 POGLUT3 RPL28 AHR SOCS2 CAPZB DUSP22 RNF144B ZNF385A SPP1 BCL6 ITM2C EIF3L BROX IDS SARAF PLCL2 RPL37 POLR1D LAT2 CTNND1 AFF4 MYL12A CCR1 EIF3G GGTA1 RPL37A HLA-DRA HNMT JUNB CTSB FCGR2A HHEX ABCC4 PTGS2 CD68 S100A8 CYB5R4 NUDT3 MSN CIRBP ECH1 VCL RPL10A HNRNPA1 PLCB2 CECR2 SRSF5 SELPLG TNIP1 TIMP2 TMEM156 NUP214 MT-CO1 COMMD6 TMEM109 IL17RA ABHD12 ACSL1 CCNH CXCL8 CTSH GMFB CD46 FOSB CMTM6 SOD2 CACNA2D3 CD300A HK2 NACA CLEC9A RPL22 FFAR4 RPS6 OOEP HLA-DRB5 SH3TC1 H2AC18 HSD17B4 AGR2 ELK3 CXCL10 CD44 IL16 PARP14 REST FCER1A UQCRB VMP1 LILRB1 PMEPA1 RASSF4 SH3KBP1 EPB41L2 NUAK1 ARID5A CD48 CRYBB1 PLAT HTRA1 CCNL1 EIF4B RGL3 HSPB1 RPS3 SCIN TEC CALR SUSD3 TRAF3IP3 EGFL7 RHOH RB1 SCARB2 PMP22 TXNIP UBXN1 AP1S2 CPEB4 HNRNPUL1 FKBP5 SYNGR1 CTR9 FRRS1 WAS RPS8 CHD2 IL10RA RPL30 CCL3L1 IFITM3 PTGER4 SEC11A RPL41 NSA2 ARHGAP24 DSE RAB8A EPS8 RPL27A MTSS1 DAB2 RPS2 RPS12 TMEM107 IFIT1 SNX22 MSR1 RPLP0 GMFG PLA2G7 RACK1 NAV3 LDLRAD4 CASP1 MT-ND2 FZD5 EVI2A ALDOA AKNA ARPC5 RPS10 IFI44L LRP1 PLEKHA7 BRI3BP RPS14 PTPN14 CALB2 NAV2 CELF2 VDAC1 CPNE2 RPS27A ATXN1 ABCG2 SNU13 OAS1 SCIMP ARMH4 SEMA7A DUSP2 AGTRAP MMRN1 CSF2RA TPM4 PTGES3 UQCR11 OSGEP VSIR HSPA1A CREBRF ATM RPS19 HSD17B11 SAMHD1 NUMA1 HAMP NINJ1 IRF2BP2 ARHGEF1 SLC25A45 CDC42 RPL34 HLA-A LGALS3 CLEC11A ITGB7 RPL32 NFKB1 MARCKS ATP2C1 ITM2B DNAJC10 SINHCAF CMTR2 SPRY2 SLC37A1 ATP5MG NAA38 TBC1D15 SLC2A3 RPL12 SPRED1 FGF20 CAPG CIITA SP100 PFDN5 PTPN6 MT-ND4 MT-CO3 DDX5 ITPR1 JAK1 PMAIP1 EEF2 GAS6 LGALS9 ISCU ROGDI ITGA5 GUCY1A1 ANKRD13D MAX CYBB PLEC PHF20 GIMAP8 CCND2 COTL1 FAU RPLP1 RPL6 PIH1D1 RPS29 CAP1 SLC15A3 C3AR1 ARHGAP12 SERPINB9 RPS27 CIB1 SNRPD2 KCNQ3 TEX264 RGS19 RPL18A PPP6R2 AMD1 CCNG2 ARL6IP5 HSPA1B CLK1 RFLNB CCDC69 TGFBR2 MAN2A1 PLEKHG5 ZNF394 H3-3A FUT8 TMOD2 FCGR3A CLDN7 SAMSN1 MKNK1 SPATA6 H1-0 RPL9 PRKACA FCGBP SLC40A1 CD164 CDK6 CCL4 SRGAP2B IGFBP4 HSP90B1 NRDC SDF2 EIF3E ID2 MS4A4A MKRN1 SELENOH FES DNAJB1 MFNG RETN FCGRT GYPC MLLT11 RAP2A ATP6V1B2 PTPRC RPL7 EEF1A1 PPIB STON2 LPCAT2 CAMSAP2 MMD PTCH2 SERTAD1 SLC39A10 GNG7 CD59 KCNMB1 LMO2 HLA-DPB1 DUSP6 ITGA9 TLR3 CCNI HES1 ALOX5 STK17B MAP4K4 TSPAN3 CH25H SFMBT2 CD69 SGK1 B4GALT1 STK4 RPL3 MT-CO2 CMTM3 TSPYL2 TMPO CTSD LDHA NR4A2 EIF3K MMP2 MPZL2 ACOT11 DR1 GPSM3 FABP5 IRF3 PHKB KDELR2 IL4I1 RBMS1 DYNLT1 GIMAP5 PCM1 NPC1 CBFA2T3 SPIDR GADD45B NDRG2 SLC6A6 HNRNPF NOP53 WDR83OS LPIN2 CTSS IL1B RPL10 PDK1 PDXK MTF2 PLXNC1 PPM1M INKA1 NSUN6 NUDT4 EIF3F RPS5 TNFRSF25 RPL31 CHDH ADAMTSL2 IL3RA NBL1 IL7R UCP2 CKB RPL23A ABCG1 HRH1 SLC9A9 KCNA5 WDR74 EGR2 DLEU7 ARHGAP21 RAPGEF2 PPP1R10 EPB41 UPP1 IGSF6 IER5L
